Paper: PMC12326758
Source: Rummagene, which extracts columns of genes from supplementary tables. Genes are given as human symbols even where the study used another organism, and not in the table's order.

Column: 12915_2025_2344_MOESM1_ESM.xls-Table_S5-Additional_file_1_Table_S5_Characterization_of_genes_with_known_functional_significance_identified_in_ROH_iHS_and_nSL_tests
Genes (126): ABI3BP ACOT7 ADRB1 ADRB2 AGXT2 AMOTL1 ANKFN1 ARHGAP21 ARRDC2 ATF1 ATP8A2 BCHE BICD1 BMP7 CADM1 CADM3 CBLN4 CDH8 CDKAL1 CENPF CEP112 CNTNAP2 CNTNAP5 COL11A1 COL4A1 CPAMD8 CPQ CRISPLD1 CSMD1 DCK DCTN1 DHX57 DLGAP1 DLX6 DPYD DSCAM E2F3 ECT2 EFEMP1 EPC2 EPHA5 FAM13A FARP1 FAT4 GALR1 GATA3 GFOD1 GLI2 GPC5 GPC6 GREB1L GRIA1 GRIK2 HDAC4 HELT HMCN1 INSIG1 IQGAP1 ITCH ITPR1 JARID2 KCNB2 KIRREL3 LMX1B LTO1 LUZP2 MAGI1 MBP MCHR1 MSI1 MVB12B NBAS NCF2 NCKAP5 NHLRC2 NIPBL NUCB2 NXPH2 OSBPL6 PAPPA PBX3 PHLDB2 PHLPP1 PI15 PIEZO2 PLEK PLEKHA5 POMK PPP1R9A PRKG1 PSKH2 PTPRK RARB RASSF10 RBM45 RBMS1 RGS5 RIMS4 RIPK1 SCFD2 SEC61A2 SELENOK SH3RF3 SLC25A26 SLC25A4 SLC44A3 SLC4A4 SOCS2 SOCS5 SPIRE1 SRGAP1 ST7 SUSD1 SYN3 SYT10 TAF4B TBC1D7 TLR4 TMEM131L TMEM253 TRIO WBP1L WDR11 WIPF1 ZNF385B ZNF385D
